Paper: PMC8690248
Source: Rummagene, which extracts columns of genes from supplementary tables. Genes are given as human symbols even where the study used another organism, and not in the table's order.

Column: fcell-09-760226.nxml--Interactor_s
Caption: as there are numerous pieces of experimental evidence that have revealed paralog SL interactions (**Table 2**)  Selected paralog genetic interactionsASF1BSTAG2VPS4BAKT2/3MAGOHBSMARCA4FAM50BRPP25L
Genes (6): APEX2, CIP2A, DYNLL1, ELOF1, HPF1, WRN

Column: fcell-09-760226.nxml--Paralog_1
Caption: as there are numerous pieces of experimental evidence that have revealed paralog SL interactions (**Table 2**)  Selected paralog genetic interactionsASF1BSTAG2VPS4BAKT2/3MAGOHBSMARCA4FAM50BRPP25L
Genes (8): AKT1, ASF1A, FAM50A, MAGOH, RPP25, SMARCA2, STAG1, VPS4A

Column: fcell-09-760226.nxml--Paralog_2
Caption: as there are numerous pieces of experimental evidence that have revealed paralog SL interactions (**Table 2**)  Selected paralog genetic interactionsASF1BSTAG2VPS4BAKT2/3MAGOHBSMARCA4FAM50BRPP25L
Genes (7): ASF1B, FAM50B, MAGOHB, RPP25L, SMARCA4, STAG2, VPS4B
